Source: Rummagene, which extracts columns of genes from supplementary tables. Genes are given as human symbols even where the study used another organism, and not in the table's order.

Genes (5): GRIA2, GRIN2B, GRIN2A, GRIA1, GAPDH
Column: v1.xml-Table_1-Target_gene

Paper: PMC13738286
